Gene lists read by software from the paper's tables and supplementary files (Rummagene). Names were converted to human gene symbols, whatever the organism studied; row order is not kept.

Genes (9): TNFRSF11B, TNFRSF19, TNFRSF12A, TNFRSF11A, TNFRSF1B, TNFRSF9, CD40, TNFRSF10C, TNFRSF4
Column: 41698_2025_Article_990.nxml-Table_1-Member

Paper: PMC12328804
